Paper: PMC12136111
Gene lists read by software from the paper's tables and supplementary files (Rummagene). Names were converted to human gene symbols, whatever the organism studied; row order is not kept.

Column: iovs-66-6-2.nxml-Table_2-Nearest_Gene
Genes (8): ADAM12 ASS1 CLXN CNDP1 FAM135B FAT4 METTL4 SGCZ

Column: iovs-66-6-2.nxml-Table_3-Unnamed_0
Genes (18): C10orf88 CCT3 COL23A1 CREB5 ECPAS HPCAL1 IGF2BP3 IL6 KDR NRP1 OR52B4 RAB2A SLC35F1 SLCO3A1 SPNS2 TBC1D32 TMEM132D UNC93B1

Column: iovs-66-6-2.nxml-Table_4-Unnamed_0
Genes (6): APOE EPO NOS3 PLVAP VEGFA VEGFC
